Gene lists read by software from the paper's tables and supplementary files (Rummagene). Names were converted to human gene symbols, whatever the organism studied; row order is not kept.

Genes (15): ATP1A1 JAM2 CLDN5 CACNA1A MUC2 SLC8B1 CASR RPL4 VDR TPCN2 CLDN1 ATP2B1 ATP13A4 CALB1 ATP2A1
Column: main.nxml--Gene_symbol
Caption: The primers used in this study were either sourced from previously published papers (**Table 3**)  Sequences of primers used for quantitative real-time PCRCLDN1CLDN5JAM2OCLDNaPi-IIbVDRCALB1ATP1A1ATP5A1WATP13A4ATP2A1ATP2B1CASRSLC8B1CACNA1ATPCN2TPCN3MUC-2RPL4β-actin

Paper: PMC7598120
